Source: Rummagene, which extracts columns of genes from supplementary tables. Genes are given as human symbols even where the study used another organism, and not in the table's order.

Genes (511): MMP1, BCHE, LAMC1, DOCK5, TIAM1, MAP3K3, NFAT5, CALD1, LAMB3, TBC1D20, FLAD1, IFI6, RAMP1, LSM10, ADAM19, NELL2, CAPG, PDCD10, SERPINA11, GPR65, TMT1A, FXYD5, PLOD3, LRRC14, ALPL, ABHD16A, ORAI3, PAK1, KCND1, SFRP2, ADHFE1, LRRFIP2, STXBP1, CEP350, ACOT8, MED24, MYB, TOR2A, HGS, COL1A2, NHLRC2, HERPUD2, IFI44, ADAM33, DRC10, PGM5, CC2D2A, FBLN2, ANKRD17, IFIH1, TCERG1, NTRK2, ANKRD26, FETUB, MIOX, GNL3L, KLK1, STARD13, ATMIN, KCNMB4, SMARCA5, CNGA3, ECRG4, PSMG3, SART3, RUFY1, GABRB1, ELMO3, CLEC14A, NELFCD, PSAP, EBAG9, ENO2, IL1RN, ABHD1, MYO18A, GPRC5A, TOR1B, PIGT, TRAPPC5, NRN1, GZMB, ABHD8, XCL1, GNG2, COBLL1, ZNF24, SLC46A2, CYB5R4, DUOXA2, MMP9, NEB, BMPR2, ZNF165, TAOK3, NCAM1, TFPI, COTL1, FABP7, KCNE4, CUL4A, SCAND1, PLAC8, BDH1, FATE1, ZMYND8, MAP2, CORO7, MXRA5, GATC, PLA2G10, FMO5, CHRNA3, PPP4R3A, DNAL4, ZNF236, HSPA12B, DEAF1, TMEM54, MICAL2, ATP5MK, F2R, CENPF, CLDN11, AEBP2, PHLDB2, COL24A1, DUS3L, P4HA3, SLC38A11, LCAT, TMEM131, SACM1L, OXT, CCDC66, IVD, ELP2, CYYR1, FOXO4, DTX1, IGFBP6, PAX8, BCL3, ARL6IP4, DOK1, KDR, GPS2, RHBDF2, ANKRD1, FLT3LG, LIN7B, ITIH5, TYW1, PPFIBP1, HMOX2, SERPINB6, ASPH, COMMD5, NDP, MGP, SLC25A12, TXK, FAM50A, PIK3CD, AGMO, RNF25, ADPRS, NOTCH4, FXYD3, TMEM160, PHETA2, IL22RA1, TPRA1, KLHL41, ARPC1B, MRPS9, SGK1, APC, FLYWCH2, PACSIN3, GAS6, TRIM21, SYTL2, CASR, GAL, GBP4, BMP4, RBPMS, VPS36, SLC16A13, MIPOL1, OAS1, AURKAIP1, CPTP, CKB, PLEKHG2, CDKN1C, DPYSL3, GDNF, TREX1, SOD3, CFLAR, TFB1M, REG4, RGS16, RTKN, TIMM22, COLEC12, SELP, MDK, F2RL2, SH3BP5, ABHD14A, FBLN1, ECE1, USP18, MPZL1, ITGA10, PLEKHF1, SAMD9, SASS6, TRNT1, CENATAC, TSPAN12, AK1, ADGRE3, CSTF2, PMEL, EFNA4, TMEM68, FGFR2, PRR13, NEK3, LOXL4, TACSTD2, TYRO3, ANGPTL4, IGFBP5, NECTIN2, TDRD7, RPGRIP1L, MYBBP1A, AQP11, CREBL2, USF2, PNPO, LRFN5, DCHS1, LCK, FBLN5, LDB1, IL18, WDR48, GBP5, PALMD, GFRA2, ZNF174, MGAT4A, PTPRU, COL3A1, DKK1, GOLGA1, FLOT2, PDE5A, GDAP1, SH3KBP1, MTERF4, CAPN6, DCLK1, TGFB2, MMP11, ALG3, ASCL1, NEDD4L, RNF215, EFEMP1, PYM1, VCAM1, ENPP2, UBE3B, MICALL2, STEAP3, MTX2, ZFYVE1, PLAUR, GPRIN3, PYCR2, PI15, CSNK1E, ADRM1, AARSD1, IWS1, DPP4, HERC6, TIMP2, CUX2, JPH1, NUP85, PDCD7, RIN1, BCAM, PRPF31, ZSCAN26, CRHBP, APBB1IP, RWDD2A, ZNF48, SRPX2, CPT1B, ABCC3, OSMR, STRADA, MICALL1, GRIPAP1, GPATCH11, SLC29A3, ANTXR2, AREG, INSR, MAPKAPK2, BOLA1, MRPS25, NAB2, AMACR, RTF1, CNKSR2, DLG5, ZC3H10, ARF5, PDE4B, DARS2, ANAPC5, ZNF583, MMP23B, RRAS, B3GALT2, MZF1, MT2A, RGS1, ANG, EME1, KLHL12, POLL, KIAA0586, HSD11B2, PEX11B, GTPBP2, PTPRE, CRYBB1, COP1, PVR, NUP155, ARF3, IFITM1, CD99, TNC, C5AR2, FOXP2, ENDOD1, PARP12, ATL1, VPS53, TSPO, MAPK13, HECTD3, BMP2, SSBP4, FH, LAMA5, GSTK1, NDUFA11, AHSG, GPRC5B, KAT2B, FADS3, IRF9, CAST, RNF144B, ZBTB16, ZNF462, ARHGAP24, MED18, SELENBP1, BCKDHA, CCDC137, PHF20L1, STRN, IRF7, THUMPD3, CHRNE, MAP6D1, WTIP, KCNE1, SNAP25, GOSR2, CHGB, ATR, ARRDC1, PDE3B, RASAL1, SVOP, GNPTG, DNAJC6, CD44, YPEL1, FAF2, ATXN7L1, NUDT10, GPN3, C4A, LIN37, KMT2E, IRAK1BP1, SMAGP, ZNF350, SPOCK2, FBXL12, RNF213, TPST1, PGPEP1, BCL2, SLC20A2, DGAT1, ECD, GFM2, EXOC1, ANKRD11, SPON2, PRKCH, ACTR6, CHL1, TIMP1, KIT, SEMA6A, FMNL3, YWHAZ, CBLB, OPTN, PPIE, RCE1, INPP4B, DUS2, COL18A1, GEMIN8, SCYL2, STK4, PWP2, EPS15L1, RIMS1, DSC2, SCARA5, RNF34, PRPF40B, AGTR1, TAF3, ME3, UCK1, RNASE12, CTPS1, CNOT6, PTPRG, HYAL2, CRYGD, PENK, IL6, EHD1, GEMIN4, TSC22D4, USP21, DNAJB2, LYPLA1, CREB3L1, CA13, DPT, NEFM, KIF3B, CDADC1, EIF2AK1, MEOX2, MX2, PLA1A, CLP1, BCL2L12, PTPRR, SIX5, PPM1K, CAV1, IPO13, MRPL13, UNC93B1, APIP, CDH17, GPR153, NR1H3, EFNA1, VPS18, AIDA, DDX55, IQCK, PRPF6, IGSF1, FBXL15, COL12A1, POFUT3, RALB, PRKRA, DDX27, HPS6, PAH, IFIT2, CRIM1
Column: 1471-2164-12-57-S17.XLS-Tabelle1-Unnamed_2
Caption: MII CCs, respectively, while 7304 are expressed commonly at both stages (Additional files, 16, **17**)  Additional file 17List of transcripts that are exclusively expressed in MII CCs compared with GV CCs  Click here for file

Genes (8): DAPL1, IFI6, HAS2, DPP4, FOSB, VEGFA, IRF7, GADD45A
Column: 1471-2164-12-57-S23.DOC-0-Gene_symbol
Caption: In order to validate the micro array data, a total of **23**  Additional file 23qRT-PCR validation of the microarray data showing the change in the expression levels of transcripts differentially expressed between CCs cultured with their enclosed oocytes relative to those cultured alone. Transcripts marked by the minus sign indicate those over expressed in CCs cultured without their enclosed oocytes  Click here for file

Genes (819): RASGEF1A, VSIG1, UMOD, GLS2, ZCWPW1, B3GALNT2, TMEM52, CDC20, MID1, EAF2, NPHS1, IRF8, HSPA12A, RAB3C, SIRT3, NKIRAS2, FCGR2B, SESN1, AXIN1, PCGF5, ERCC5, ZNF318, SLC6A20, WASHC3, RNF14, LSM7, SLC67A2, AP1G2, JAG1, MUC13, FAM117A, SCNN1G, MAP4K1, DAB2, PODXL, TYMS, SMAD3, TF, IGSF9, SEC23IP, PRELID3A, SLC1A1, TMEM63B, PFN1, PDE4DIP, TMEM171, MLF1, POLD3, ABCG4, YAP1, SAR1B, PPIH, COL1A2, GINS3, SLC7A9, ASAP1, ENSA, KIF2C, SMOC1, GNA14, FSCN1, IGF2BP1, MTUS1, MYH10, MIER3, KIFC1, GRTP1, AGMAT, KRT5, PDE4A, PKP2, TRPV6, RIPK4, SHKBP1, PMVK, EMCN, TDRD7, FBXL4, SLC38A3, CMKLR2, IP6K1, EPS15, STBD1, NXPH1, MMGT1, EHMT2, DLK2, ANGPT1, ST6GAL1, SHF, SLC4A8, NLGN3, PQBP1, RDH12, TADA2A, DDC, NAV3, FOXG1, NEB, LBH, TRARG1, SOSTDC1, MIDN, PRKACB, CDC42BPG, KIF9, FGR, ECT2, PARD6B, FRMD5, RSPO1, CYB5B, PTPRG, TICAM2, DGKH, NCALD, MCOLN2, CAMK2G, IFRD1, HVCN1, GPR52, PPT2, FABP5, ZP4, RPH3AL, BOLL, ARHGEF5, HEY1, SPAG6, APOB, PHF11, FERMT3, LAS1L, STAG3, PPP1R13B, SLC25A22, EPHX3, SIX3, TENT5B, HNF1B, PAPOLA, EPHA1, NCOR1, PRDM1, IRF6, PAXIP1, TEKT1, ARHGEF25, MOGAT1, ZAP70, MTMR2, RHAG, EFEMP1, CELF1, RASL12, SLC45A4, WDR59, RAD18, LFNG, PRRG2, OLFML1, PFKFB1, SLC28A3, CACNA1D, FGFR1, UHRF1, LRCH4, ABCA4, CYP1A1, POLR2A, FZD4, SNAI1, PEF1, PXMP4, CFAP70, HIPK4, MLN, SKAP1, ACTN1, MED13L, ARL4D, CD40, FLNC, DNAJC10, VAPB, HMGXB4, PPRC1, ZP3, OLFM1, TYW2, APBB2, KCNJ15, ADAR, RANGRF, ABAT, AP1M2, CDK13, GNAO1, REXO1, TRB, BMPR1B, CEBPA, MECOM, PISD, WDR20, CDCA8, UFM1, DNMT3B, SEC16B, PDE3B, APBA2, EPS8, ZNF710, KCNMB1, CKAP2, GJB1, CDK5, PTHLH, FZD2, SEZ6, KCNH1, PFKFB2, ERBB3, B4GALT6, BICDL2, LRRC51, MAB21L1, PPP1R1A, CPN1, IL6R, CDH3, SLC5A1, MAP4K3, NHERF1, RP2, PKP4, TAT, RFFL, DCTD, ZNF618, SCNN1A, CCDC149, WNK2, KBTBD7, JAML, HOXA9, SESN2, MAPK1, TKTL1, PROCA1, RAB35, ASMT, GRPEL2, TFAP2A, ZNF529, ELAVL3, GEMIN8, SLC4A9, AKAP1, OGT, ESRP1, MED15, IL2RA, CCNYL1, KDM4B, EDN3, SH2D3C, ANKRD40, SLC25A15, CDC6, CLASRP, SLC6A2, TCL1A, TMEM181, FYN, USP37, BMP15, MAK, NAPEPLD, FZD8, RND1, ENTPD3, SFN, ARHGEF16, TRIM3, ADORA2B, OLFM4, TSPYL2, DRC7, UTS2R, MED20, SORBS1, FOXM1, TCF19, FBXL6, KIF18A, ZFAND2A, NRG1, HAUS8, CERS4, HAPLN1, TRAF2, FBXO31, B3GNT4, SMG7, ASGR1, LPCAT4, AGT, GTF2E1, CNMD, PRICKLE1, CD3G, GAD1, FAM110A, MYO1E, BUB1, PIK3R1, UPP2, THBS4, DYNC1I1, TTN, MTMR1, RAB7B, NEIL2, BTK, MYH1, PPP3R1, CAPN10, YTHDF2, MAL2, TBC1D10A, ELF5, CA3, AJUBA, ABLIM3, TEAD3, ICAM1, RBM25, TPPP3, JAG2, CCNT2, MYLIP, CNN2, CENPP, AHR, H1-0, TJP1, TRAM2, ELN, TNFRSF25, LRCH3, PRSS22, CRTAM, CDK5RAP1, RGS12, SMYD3, PLS1, AKAP11, ZNF274, LIPE, BCAR1, RNF43, TBXAS1, BAIAP2, NRXN1, MAPT, CD2AP, LEO1, HOXC13, BCO2, PDLIM2, TSPAN19, HSH2D, STK33, ARL15, MCUR1, CACNA2D1, MOS, LIG1, DDB2, LLGL2, ABCA1, CFAP52, MAP7, TMEM125, SLC6A15, GTPBP1, MPL, KCNN4, ABCF2, EPOR, ABR, MECP2, NUDT2, CBLN4, TRAM1L1, LIX1, RFT1, CAPN13, CNOT3, STK4, IGF2BP3, UCP3, CNNM2, SETD3, NASP, NEFL, YWHAG, KIT, NID1, TRA, REEP1, GTSF1, TCF7L1, MXD3, RAD51B, SOHLH1, MYF6, MT3, CENPO, NKX2-2, SLC39A12, ALOX5AP, SLC1A2, WFDC1, BMPR1A, SCN5A, RPL9, SNCAIP, ACBD4, SCAF1, TAC1, IL12A, ATP6V1B1, GCNT3, NFIL3, MRPS9, SIX1, UBE3B, SLC6A1, CDC50B, FBXL20, CSPP1, SPATS1, STRBP, HEXIM2, CPEB4, GAN, RNF126, ELAVL4, CIDEA, RELT, NRROS, SLC8A1, ZP2, EYA2, GPAT4, ZIC3, CYP4B1, AACS, LSR, ORAI1, CCR1, GSDMC, ETS1, TMEM120B, SLC6A4, TRPV1, CSNK1G3, STRN, MAEL, MS4A1, LETMD1, DUSP14, TBKBP1, SHMT1, MCM2, TDRKH, KCTD9, CYP26A1, NGEF, SNTA1, CA6, PTGS1, MYPN, GRB7, HRH1, DUSP10, PDXP, PITPNM1, MAPKAPK5, FMR1NB, ECSCR, METAP1D, NCF2, CARD10, PARP12, CYP4A22, ABCC8, ORC6, ZKSCAN8, RAB5B, DAAM2, FGD2, PCGF2, CUEDC1, PTK2, LDHC, CLDN10, WDR72, GDF9, GUCY2D, CPA1, HBP1, SYCP3, MAPRE2, MICAL2, DENND3, CHRNA1, BHMT, DAG1, GOLGA7B, CSDE1, KLF5, SLC25A40, C5, MYOM3, WIPF2, C11orf16, SLC68A1, PDCD11, PPP1R3D, RYBP, SLC12A3, TAOK2, ZBTB32, COL2A1, DMGDH, SPECC1L, CD58, STRAP, PNOC, NR1D1, SLC25A26, CNP, CLCN2, CASP1, SP1, NUAK2, PPL, LPCAT2, CENPN, CCDC106, HCFC2, MAP4K2, MUC15, BSPRY, PCGF1, CLYBL, RAB22A, ASB11, ATF5, LYPD6B, NCAPH, LRRC34, GFRA2, RASAL2, BBS9, ZNF45, SULF2, ZCCHC3, ISLR, MPIG6B, HERC3, USP7, TUSC3, SMURF1, TNFSF13B, METTL2B, UNC13D, SEMA4B, NUP155, MAP2K4, PANX1, MYBL2, GFPT1, CYB5A, BIN2, EBPL, ATP2A2, TIMELESS, STX1A, ZBTB5, ALDH1A3, AMMECR1L, CXCL13, TMIGD1, CSF1R, TPCN1, PASK, RIN3, KRT25, HAND1, ATP13A5, MC4R, MPHOSPH10, MMACHC, BCAT1, CD247, CAMLG, ESRP2, TMEM163, TMEM44, SEMA4A, EPCAM, VEGFD, PPP1R1B, CDK16, PKP3, GIT2, FUT8, SOX2, DDX25, ALG1, GPRC5C, CLDN23, MYO1B, OGDHL, FYTTD1, ANO1, RHEBL1, LRAT, FREM1, PELI1, FEM1C, MEGF11, TBC1D30, RADIL, DLX4, SLC4A2, CARMIL2, NCAN, INO80E, LRP2BP, MTFR1, SLC6A8, ARHGAP10, HPGD, RAB40B, VTI1A, MRPL43, POU2AF1, SLITRK1, CILP, KNG1, TBC1D14, LPIN1, TLE4, GCA, RBM38, CDC7, ITSN1, JARID2, LEAP2, MUL1, SYBU, NIPAL2, STAP2, RPIA, CD109, DGAT2, PPP2R2B, NR0B1, POU5F1, ATL1, CDCA3, MLKL, GNL1, DLG5, TRMU, HMMR, BCAS1, LYST, SYT17, HIP1R, RARRES1, GJD2, SLC46A1, PLAC1, COMP, UBE2R2, LPAR2, ADCY2, BRCA1, PIP5K1B, MYOZ1, NFATC1, OTUD3, RASSF5, SLC44A2, PTPRB, IBSP, ELL, SLC27A6, TTC9C, PAX6, SCG3, PKMYT1, GABRA3, CASC3, ARPP21, EPS15L1, RBPMS2, IL10, USP28, GABRA4, XIAP, ATP13A4, LAD1, CORO6, ANKRD28, PIF1, TRPM6, COX6B2, DISP1, EPB42, PATL1, PPARGC1A, ARHGEF4, IRAG1, PTPN3, AEBP2, ZNG1B, MYF5, GAS7, VSX1, CENPM, CRYBG2, VRK3, ATP2C2, RRN3, GDAP2, ALX1, CCNE1, ORC1, BCL2L14, ANKS6, CLDN3, KCNN3, CCL25, CARS1, IL17D, HIPK2, EPB41, RAC3, NLRP5, FDX2, HECW1, CLK3, RGS16, IQGAP3, SOX15, CDH1, CLEC4G, ZCCHC12, PDE6C, MEF2C, RGS10, USP2, MPZL2, NRXN3, NRP2, GNAS, MAFG, XKR8, GNB3, CDH23, MYH8, SLC12A8, IL17RB, SLC12A2, P2RY10, PAMR1, CDH26, SHC1, FOSL2, ACSL5, RASGRP2, TOMM34, WNT2B, ARMC2, NFIB, HHEX, NSG2, PPARD, PSTPIP1, FRMD3, RPGRIP1, MKRN2, KIF20A, ARRDC2, ZMYND15, ABHD5, NOP56, TXNL1, CRNKL1, CA9, CUL3, CPS1, EIF4ENIF1, MARK2, USP42, RRP15, PID1, ARHGAP26, ABCF3, TAF3, ART3, GPLD1
Column: 1471-2164-12-57-S5.XLS-Tabelle1-Unnamed_2
Caption: 4  oocytes and their companion CCs (number 2 and 3, respectively) using MAS **5**  Additional file 5List of transcripts that are expressed only MII CCs  Click here for file

Genes (904): NCF2, CCDC149, TDRD7, MYOM3, PLAC1, HMGXB4, GABRA4, PDE5A, BMP15, ZNF529, PID1, ARHGEF16, KIT, EFS, NR0B1, SLC5A6, ARF5, ICAM1, CDH23, CMKLR2, PPP3R1, CCL16, KNG1, ANXA10, DNAJC6, SCNN1G, FAM50A, VSIG1, C5, FBLN5, ZAP70, SLC25A26, BTK, ACTR6, ALG3, LYPD6B, FAM107B, EPCAM, EDN1, XKR8, TPPP3, ZP4, ZNF397, SLC6A1, ALX1, BCKDHA, CARD10, ALDH1A1, REEP1, PGM5, RGS12, PTHLH, NEDD4, LCP2, CPE, SPOCK2, TAT, PRR13, HHATL, NR2E3, ZCCHC7, GTF2E1, TDRKH, POLD3, CENPF, FMO5, ZNF106, NRG1, MAPT, NEK3, CA6, APBA2, EPS8, SPAG6, GZMB, ADHFE1, THRSP, RHAG, SLC25A15, ACSL5, CDK16, HDGFL1, ZP3, BCAT1, NCOR1, AGMAT, SKAP1, RGS16, POLA2, MGAT4A, BCAS3, SPECC1L, BIN2, DAB2, RARRES1, SLC24A1, EBAG9, MEI1, TM4SF20, COL24A1, ZP2, ROPN1L, MAP4, EVC, NLRP5, RAD51B, DLGAP4, FZD4, LPCAT2, SMARCA5, RASAL2, ADAM19, FOXF1, ARMC2, PAK1, ADRM1, MMACHC, SHMT1, ATXN7L1, KCNJ15, ARID3B, HDC, PFKFB2, ADCY2, MT3, OPN1LW, BCL10, ADAM33, NAV3, CLDN10, UBE3B, PHF11, JAML, PNPLA6, NSG2, KCNN3, ANKRD17, CD247, YJU2, RPGRIP1, POLR3H, STX1A, POLR3C, USP21, TMEM52, GOLGA7B, RAB22A, USP2, MICAL2, TADA2A, ALG6, GAS7, PRKCZ, TMPRSS2, PRICKLE1, MUC15, TMEM163, NCF4, NUP155, FZD2, NEFL, HIPK4, LMO3, VEGFD, CNGA3, SEMA4B, KIF9, SLC28A3, CUL3, REPS2, AKAP11, FGFR2, GTSF1, CAMK1, SRGAP1, SPI1, TENT5B, ZFYVE1, GINS3, TRPM6, LSS, IL18, NR1D1, GRK4, PDXP, UNC13D, AGT, TAF3, CFAP52, STXBP6, NKX2-2, HTR2A, IRAK1BP1, OTUD3, PRSS16, DLG2, GPS2, CFAP100, LDHC, PPP1R13B, TTR, ATPAF1, ATP13A4, ELANE, ABCG4, CAMK2G, EME1, DGKH, CIDEA, TTN, IL1R1, SOSTDC1, AP1M2, POLR1A, CNTFR, ORAI1, TMEM120B, OLFML1, HCFC2, MED15, MECOM, DGKB, HAUS8, CLP1, SCAMP5, P4HA3, HERPUD2, CKB, TMIGD2, TAGLN3, PARP12, HMMR, PPP2R2B, NHERF1, GPN3, ETS1, CCIN, MYL6B, OLFM4, FDX2, GCA, NRN1, ELF3, NSUN6, CACNA1E, WNT10B, TRIM21, TAFA1, SH2D2A, KCNH1, SNAP25, FSD1, CCDC22, RRP15, EMILIN2, PCSK1, SEC16B, TCHP, HOXD9, HTRA4, ZNG1B, PSTPIP1, PTPRG, MARK2, SCAND1, PIP5K1B, RIMS1, CHRNE, ATAT1, PTPRR, NPL, EPB42, MARCHF2, ZCWPW1, TMEM125, HOXA9, MAP3K3, RIPK4, GPRC5A, PRELID3A, ANKS6, ERBIN, FBXO15, ALPL, FGR, CORO6, DUSP14, CEMIP2, LRFN5, BCL2L14, TRAM1L1, MKRN2, TCF7L1, ADH4, H1-0, CPNE9, PON1, GABRA3, TMEM160, CLCA1, IGF2BP3, SLC38A11, BMPR1B, FEZF1, LATS2, CASP1, FLNC, RYBP, MTHFR, TBC1D10A, SLC38A3, WDR20, MAPRE2, CYP26A1, PRKCA, HSD11B2, APBB1IP, HOXA5, TMEM38A, RDH12, YTHDF2, CCDC66, SORBS1, ABLIM3, VPS53, FLYWCH2, DNTT, SCNN1A, PNOC, HAUS2, SACM1L, TBC1D14, JAG2, TBC1D30, WNT2B, GPRC5C, AVPR1B, LMO7, SELENBP1, RASL12, FREM1, RSPO1, SNTB1, PFKFB1, LIMD2, DOK1, TKTL1, RDH11, TTC32, B3GNT4, MYPN, ZNF236, LSM10, RALB, HSH2D, WDFY2, ZNF496, ABCF3, TPCN1, GIT2, MOS, MAEL, ZBTB16, DGAT1, NASP, ELMO2, CNNM2, MYOZ1, ACVR1, SLC44A2, FN3K, MYH1, WIZ, SLC6A6, ANKRD16, APBB2, PYGO2, PIK3CD, TMEM181, MAPK10, SFRP2, TFB1M, GEMIN8, ASB11, SYCP3, ERCC5, ECSCR, COMP, BCO2, ARHGEF25, FEZ2, CC2D2A, MECP2, MYBBP1A, SPECC1, NEB, DRC7, EPB41, DDC, SIX1, RPGRIP1L, HPGD, JPH1, MAFG, CPA1, SEZ6, HIPK2, IFNAR1, B3GALNT2, ATMIN, FOXG1, SH3KBP1, CARD11, RNF14, TM2D1, CLDN23, HEATR1, RHEBL1, ACAN, KLHL12, BMPR1A, ANKRD40, CDH1, KRT5, NXPH1, ZSCAN26, GEMIN4, MTFR1, CACNB2, CEP41, SETD3, BBS9, PLA1A, NRXN1, SCN4B, QTRT1, BOLL, RUSC1, UNC93B1, IL12A, SLC11A2, GABRG2, ESRP1, HEXIM2, UPK3A, ALOX12, GNG12, SNX11, GOSR2, TNRC6A, TRIM3, GTF3C5, SOHLH1, SMC2, MYB, MAP4K2, MTTP, COBLL1, CYB561, AEBP2, APC, SLC8A1, MAP2, FBXO31, MYBL2, CCDC106, PXMP4, C11orf16, TBXAS1, E2F1, USP37, MCM6, LIX1, PKMYT1, F5, DUS3L, GTPBP2, DEPTOR, PTPRB, TRPV1, DYNC1I1, CRHBP, NKIRAS2, TYW2, ORC6, KLHL41, ENPP3, WDR72, COL1A2, WDR48, ADAT1, CCR1, SMAGP, ARPP21, MRPL13, DAB2IP, ARMC7, SEMA4A, GGT6, SLA2, TGFB2, PPL, NFIB, POU5F1, IRAG1, PODXL, SLC12A8, MLN, CDC50B, KIF3B, CPEB4, ARL15, MYF5, PAMR1, LEO1, ATP2C2, MYF6, DRD5, CSF1R, SLC12A3, EIF2AK1, LIN37, RXRG, CEP350, MRPS9, CYB5R4, MED25, ZNF583, TIAM1, TEKT1, TACSTD2, STK4, DCTD, CSNK1G3, SLC2A5, PPP1R3D, PARP16, WASHC3, NUDT2, MCOLN2, SYTL3, FMNL3, PDCD11, PPP1R1B, GALT, TMT1A, ELL3, CRIM1, IL2RA, ZNF174, NPDC1, MSR1, CSE1L, ADNP, EFEMP1, SRM, RAB35, GPRIN3, WIPF2, HIP1R, KCNN4, TIMP4, PDE6A, GNG2, MYO1E, RWDD2A, PRRG2, CDC42BPA, SLC67A2, CHRNA7, AHR, BDH1, ECRG4, SMOC1, MTUS1, HDAC11, LRRC51, GDF9, TP53I3, RBPMS, OGT, DLX4, VPS18, BUB1, VAMP2, PTPN3, MICALL1, CFHR5, SLCO1A2, GPR52, AKAP1, CNN2, F13B, UBASH3B, OLFM1, CLEC4G, KIF2C, CHRNA1, APOBEC2, ART3, HAL, TRPV6, KITLG, WDR87, EPOR, BSPRY, PPT2, CENPO, FGFR1, MYLIP, FAM110A, IL17D, CD109, CACNA2D1, MLF1, SYTL2, MAB21L1, HERC3, TONSL, MPHOSPH10, INPP4B, BCAR1, NVL, ELL, INO80E, SDSL, RFFL, KIF18A, SNTA1, IL17RB, TF, ZNF710, USP7, PRKACB, PPIE, H2AC25, OGDHL, MAPK8IP2, GNL1, CPQ, CERS4, CHRNA3, GUCY2D, PPARGC1A, ALDH1A3, CUX2, CHL1, KRT25, RANGRF, ATP1B2, DKK1, PC, CELF6, SLC68A1, GNAS, EPS15L1, CCNE1, SFN, SH3BP5, SLC45A4, SIX3, ATP6V1B1, TAC1, PYM1, JAG1, MCUR1, OSMR, XIAP, TRAF5, BPIFA1, SERPINB6, GATA2, SMURF1, GOLGA1, NUP88, TMEM92, NCAPH, GSDMC, RFTN1, GAN, SHC1, PANX1, CAPN13, NRROS, ATL1, SPSB3, THBS4, PRG4, AARSD1, EAF2, KCTD17, DAAM2, RNF34, MPIG6B, ZNF165, SUV39H1, FAR1, ZCCHC12, SIRT3, UPP2, FBXO36, CHGB, TPST1, IRF6, NGEF, SLC35E3, FGL2, RAB3C, CPN1, FRMD5, SLC15A2, PKP4, CPT1C, RASGRP2, CHRNA5, DPP4, GLS2, MYH8, SCN5A, THYN1, CA3, NCALD, LAD1, RNF144B, PDE3B, PRPF40B, KCTD20, GFM2, RTF1, ATOH1, CBLB, GRIP2, CDC42BPG, RNF25, ARHGAP24, EYA2, CCDC137, KIAA0586, ELAVL4, SOX15, ANKRD28, KRT4, CPXM2, BMP7, GAD1, HTR2B, SLC4A9, TMEM177, GPLD1, BORCS5, KCNE1, VSNL1, PRKCH, THTPA, SPNS3, AFM, AJUBA, DUS4L, ZNF304, SLC16A13, KDR, BHMT, NAPEPLD, RPIA, ADA, RHBDL2, TEX12, PPRC1, OASL, RASGEF1A, PPP3CC, NRXN3, ATP2A2, CBLN4, ARPC1B, SEC22C, TSPAN33, FRMD4A, VSX1, ABAT, GNAO1, CPTP, ESRP2, CD2, RGS14, SLC46A2, PDLIM2, RHBDF2, HRH1, RAB7B, FBLN2, FOXP2, TRNT1, LIPT1, CD40, GDAP1, COLEC12, FNTB, PLAUR, CCL3, PQBP1, PAX6, DARS2, NACAD, SLC6A2, MRPS18A, CARMIL2, CASC3, PHETA2, TFDP2, FLOT2, CDC6, CD3G, EDN3, RBM25, RTKN, FMR1NB, MED18, IVD, ATL3, GFRA2, APOB, BICDL2, FLRT1, HTR4, CREB3L1, NID1, TOMM34, ATR, ARHGAP27, DLG5, ZMYND15, BPTF, PROCA1, TNFRSF25, ABCG8, CTNS, RAMP2, BAIAP2, OSR2, SCG3, CTPS1, ABCA7, FLAD1, GRPEL2, UCP3, BOLA1, PUSL1, PITPNM1, HPS1, F2R, HOXC13, SHOC2, SLC25A22, STXBP1, GRIPAP1, CA4, ARHGEF5, PARD6B, CLEC4F, PLG, STAP2, AMMECR1L, MIPOL1, SOX2, BOP1, ARHGAP10, CD44, DTX1, FXR2, DPYSL3, COL2A1, DGAT2, ICOS, GALNT14, TYW1, FABP3, GNMT, BMPR2, DENND3, HHEX, GCNT3, MXRA5, STAG3, CDADC1, PDE6C, SERPINF1, LBH, CD58, CILP, MTMR14, ATP13A5, PYGM, BCL2L12, HNF1B, GRB7, EIF4ENIF1, SULF2, LPCAT4, PISD, FADS3, HAND1, SLC39A12, MET
Column: 1471-2164-12-57-S2.XLS-Tabelle1-Unnamed_2
Caption: GV (number 1) and MII (number 4 ) oocytes and their companion CCs (number **2**)  Additional file 2List of transcripts that are exclusively expressed in GV oocytes relative to GV CCs  Click here for file

Genes (1239): TLL2, TSEN54, LRRTM1, ANGPT2, TNRC18, CXCL16, APOA1, UBQLN4, WDR36, PIGT, PPM1K, MSTN, GEM, PC, PDK4, ADAMTS1, DPYD, ADGRF1, EPHA2, C1QTNF1, GNB1L, TMEM176A, POLD4, TMED7, ALDH1L1, TEAD4, TIPE3, PTER, CA8, ARNT, ST7, NHLRC3, EPHB6, MXRA7, PLEK, TRPC1, LSS, XPO6, PRKAR2B, ME1, PANK4, SLC35A5, FSHR, ADAM9, PDIA5, P3H2, PEX11G, PDE7B, B4GALT5, MOB3B, GSS, SLC52A3, NADSYN1, MAPK3, IGF1R, PSAP, EPB41L1, CSRP1, SP1, PCDH7, RFX2, ELAC1, NOS2, H2AJ, TNRC6C, MSRB1, VCL, IFNGR2, MTARC2, COL11A1, PPIL1, MAP10, ZGPAT, RGMB, RASL11B, CREB3, SLC1A4, ZNF800, PYROXD1, SLC38A5, LPL, COLEC11, CREB3L4, KPTN, MAP9, PTN, S100A4, STAB1, RASSF1, TMEM139, SERGEF, ATP5F1B, COQ10A, SNAP23, FBXO38, PARP14, PKD2, FMO5, CNOT6, FLNB, EFNA5, PLPBP, HSD3B7, PRKCD, POLR1C, LYPLA2, CAPNS1, PCSK7, MCM3AP, ODF2L, PTPRD, LRP5, CXCL8, AAMP, SP140, TMBIM6, S100A14, TPP1, TRIB3, INF2, YIPF1, DCP1B, PGAP6, URGCP, BCDIN3D, HS3ST5, PSMB10, TMEM170A, PHLDA1, UTP11, COX15, UBA7, DNMT3B, TLE2, IL1RAP, GBP5, RPL32, RARRES2, DKKL1, GTPBP3, AMIGO2, SLC35A4, DCLK1, CTSL, THBS2, SELENOS, B9D1, GLB1, LYPD3, NAGA, ETS2, COXFA4L2, CHST2, ANKRD23, ARHGAP10, HYAL1, PRELP, PLSCR4, USP28, SEMA6D, UGT3A1, RALA, PROS1, SRF, AMELX, OLR1, ARHGEF25, ISG15, SMTN, LMTK1, SORBS2, CALCRL, DNASE1L3, CAPN6, PAQR8, GPT, BCL11A, HSPA5, LAS1L, RIOK3, CA12, PRSS12, ID2, KLHL24, AGO4, CD99, ARHGAP1, RNPC3, RTP4, WIPF1, IFITM1, ZNF292, BSG, CLIP2, MYH11, IDH2, MARCKS, PMPCA, RRAD, GALM, PLA2G1B, SPAG16, MBD1, LRRN2, RASEF, ALDH16A1, IMPDH1, GYPC, CPNE8, SFRP4, BACE1, LRRC41, OCIAD2, ING3, AMY2A, HEMK1, PPP1R15B, ABTB1, ARSA, RNASET2, MAGI3, SERPINC1, AGRN, MC1R, NDUFA11, XPOT, PIK3IP1, DIDO1, TMEM64, RUSC1, DIP2C, CAVIN2, DDB2, WBP4, ZCCHC8, SLC7A5, TRIB2, ZCCHC10, HMOX1, H2AC25, TMBIM4, SLC39A11, EDNRA, ENO3, SDC4, ESM1, LNX2, NRBP2, HM13, GLG1, PTGER4, TMLHE, HACL2, COL4A5, TSPAN12, SAT2, PFKL, RHBG, RAB38, CYP27A1, CC2D1B, HNRNPLL, PSMB8, PNMA1, CACNA1H, GPM6A, EWSR1, COMMD9, TNPO1, ECH1, DRC11, RILPL2, FKBP10, TMEM117, D2HGDH, TP53, ZMYM3, TRIO, LGALS3BP, HSPA2, GZMK, ACAD9, UFSP2, DNAJC1, TCF21, PLPP5, B3GAT3, TBKBP1, SLC45A2, KLHL21, MTHFS, LPXN, S100A11, ENC1, ARHGEF6, RPS6KB2, PRPF39, ITGB3, SLC27A1, RABGGTA, IQCE, MFAP5, PTRH2, USP3, COMTD1, TTBK2, KLF10, KCTD18, RHOB, RPRD1A, CTU2, STK26, FGF11, THPO, PUM1, MBNL1, RNMT, ABHD13, CCN5, RORA, SNX31, R3HCC1, LDOC1, CYP20A1, UQCRC1, SLC5A3, PEMT, ANKRD50, RBM26, UGGT1, DSC2, NDRG1, POMT1, FMOD, CAPRIN1, LHPP, BACH2, AFF1, RXRB, CCDC85B, SKIL, POLR3GL, ZFAND2B, ZNF667, OSBPL2, APOOL, MSRB3, GCLM, FBXW9, EHMT1, ACTC1, TMED1, PDLIM3, ZFR2, TCEA2, IFIT5, GUCY2F, CUL3, SMARCD3, SPHK2, HSD3B1, LARGE2, POFUT2, ID1, RETSAT, BTG3, VMA12, EPHX2, STEAP2, TSPAN6, PDGFC, PMEPA1, SLC35G1, EIF1, RBM5, CAPN2, AKAP9, SECTM1, FSHB, MFGE8, MDH1B, G6PC3, KCNA4, C1QTNF7, CTSF, ZNF76, ST3GAL1, SLC2A3, CXCL5, PEG10, PARP8, FSD2, STARD7, HACL1, NOL3, ATN1, TMCO2, BLVRA, CFP, CXCL3, RELL1, CD72, PIGO, SYT13, MIA, TSC1, ACSM2A, HAGHL, HDLBP, CNKSR3, NCEH1, ZDHHC17, PLXNB2, GMEB2, PAM, TEX261, HDAC5, RBMS2, MAK, ARHGEF19, GSTA1, SERPINB1, BEX1, ZNF74, TGFB1I1, LTF, TLN2, FBP1, OXTR, RHPN2, TMEM156, CTSB, PHLDB3, PDXK, SLC25A19, CCDC80, FLNA, PI4K2A, TLR3, SEC24A, KTI12, CDH8, POSTN, LONRF3, ZFP2, FHL3, PLAC9, OCIAD1, SMO, RGL2, PLEKHO2, ARFRP1, MVK, SRD5A1, SLITRK2, PLEKHA4, SLC25A10, MSRA, TGIF1, IPO8, RETREG1, MVD, MACF1, USP38, COX19, DCAF10, SULT2A1, CXCL12, CES2, NRP2, SMPD3, PDLIM4, ZNF207, FOS, COL6A1, LMCD1, MMP19, FBXO11, SLC5A10, TMEM129, DESI2, AIF1L, TNFAIP6, EIF2AK2, DNMBP, SH3GL3, GUCY2D, ANKRD1, TUBGCP6, DARS1, SCD, CD83, SUPT4H1, AIFM2, P2RY1, TBCCD1, PNISR, CRYBA4, TASP1, NTN4, TFR2, PIGH, PARD3, MAPK14, TNFRSF1A, SCARA3, KRR1, PPP3CB, NR2F6, LRRN1, FABP2, PRELID3A, VASP, A2M, PTGES, USPL1, SKAP1, TCTA, RPE, FZD9, ANGPT4, PECR, EEF1AKMT3, IL6R, IFT80, IL33, PLA2G6, CCDC17, FADS2, UBE2J1, PLCD1, NFE2L2, DHRS3, IL1A, CYTL1, EMX2, CA14, GOLGA5, CUL7, MAP4K1, TLCD5, MFAP3, VPS13D, JAM2, NEU1, BAZ2B, DNAJC12, ATAD3A, ARHGAP45, CARTPT, VRK3, PYGL, AP1G2, ZFAND6, SGK1, OSGIN1, RNF149, AXL, KLHL28, TNNI3, WBP1, NANS, MAP1A, ZNF154, VOPP1, DHX9, PEX7, FGF2, ARHGEF2, TBC1D13, HCLS1, PCNP, ATP4B, NALCN, MOB3C, FUT1, ITSN1, MAGED2, BBOX1, PROKR2, SVOP, MREG, NR5A2, TMPRSS15, MRS2, PPP2R5A, ABHD3, CTR9, HPSE, SLC38A2, PIGF, TMEM132A, SUCLA2, GABRA2, SARS2, MIEF2, NOS1AP, ARHGEF10L, ASH1L, YY1, EIF2AK3, NAALAD2, GUCY1A1, CHAC2, SCARB1, RBL1, PLPP3, ERP27, AHSG, GJB6, CCND3, RBM3, CCS, BCL2A1, CABYR, PNRC1, ADSS1, ACTG2, ENDOG, RELB, DNAJC19, SPAM1, AGA, SERPINE1, DMRTA2, TM4SF1, ISG20, APOE, ABHD14B, PGM1, LY6G5B, ANXA1, HEG1, ANKRD12, POFUT3, CA5B, TRA, COX6A1, ASXL1, FKBP11, APOM, COL4A3, UAP1, NOP53, RAB14, SSR1, CDC42EP1, GCH1, EIF4EBP1, MAN2A2, CTSS, IFT52, IRS1, FAH, STAT5A, IKZF5, ZNF14, ZNF740, NTS, AP1G1, DCN, TLE4, IFIH1, QPRT, CCDC138, BAK1, PHYKPL, AGBL5, PCOLCE, MAPKAPK5, PRKAB1, PFDN4, GSTK1, RRAGB, CGRRF1, LZTR1, GCA, ENY2, TMEM175, GPC1, MEMO1, TLNRD1, ITPKC, MBNL2, HERC5, TBC1D20, TSPAN17, ACTR8, AFG1L, OPLAH, ERGIC3, MTX1, DCTPP1, RCAN1, MOCOS, MAP1LC3C, FAM3A, FRMD3, PLIN3, NPBWR2, NNAT, WEE1, MXRA8, AASDHPPT, CCNF, MAP7D1, MYC, ZC3H12A, SERF2, HTRA1, BLOC1S1, DDAH2, L2HGDH, SLC33A1, PIP5K1A, ECRG4, ANGPTL2, EMP3, PSMA1, RNF187, TMEM41B, SERTAD4, NRSN1, LARGE1, SEMA4B, DLL4, RPS4Y1, PYCR1, IGFBP4, THBS3, TXNDC15, SNAPC5, SLC25A40, RIMKLB, FBXW5, TRIM25, LYZ, LRRC2, LSM5, PHGDH, OAS2, SRRM1, UTS2R, MRPS34, PKN1, PRICKLE3, HSD17B6, HMCN1, RENBP, BTF3L4, GLB1L, SLC25A21, GUCA1A, ATP1A2, INSL3, PGR, BIN1, ZC3HAV1, PLAC8, CEBPD, PSMA2, GALNT16, ZMYM5, GJA5, STEAP3, YTHDC1, CA11, SFXN1, CLYBL, GLA, LAMC1, MIB2, TOX2, DTNA, ALOX15, SERPINA5, GYG2, PTK7, KIF21A, EXOC6, MBTPS2, BDH2, ELF2, SLC25A25, CCDC69, ADAM23, EPN2, LTA4H, LRATD1, LRSAM1, FSCN1, FAR2, PPM1M, RNF217, ZNF644, CREB1, HSF2, INTS1, DCAF11, SPSB4, SUSD4, RPS2, THBS1, CCDC8, PGPEP1, CHN2, GSTO1, CRTAP, STARD10, ALDH5A1, CCNE2, PIGG, MX1, BRAF, BRD2, SLC13A3, TRIM6-TRIM34, TYW3, LARS2, EPYC, RPS19, MAFF, CTSH, BEX2, KRT6A, RAD9B, DDX5, VEZT, PHF2, GBA1, TNNT1, TRAM1, CHI3L2, VWA1, AUP1, ECI1, MAP3K12, PAN3, ZC3H7A, BSPH1, NUBP2, TNFRSF6B, KCTD20, ZNF142, C3, GLI3, AASS, ARMCX1, TACC2, OGDH, TSC22D1, GNG10, USHBP1, PSAT1, TSSC4, SNRPN, ASB15, RAB29, BCAR3, CYP19A1, KBTBD6, PJA2, DFFB, COMMD5, PXDN, ZNF148, METTL1, IFNAR2, ACKR3, TBC1D9, MRPL57, ARMCX3, COL4A1, DHRS7, PEX5, NSF, PPP1R18, HUWE1, AEBP1, SRI, MTARC1, TRIM38, ST3GAL5, MID1IP1, DAPP1, CYP4F3, JUN, HINT3, ALDH3B1, CLN3, MGARP, MAGEH1, MST1, ZNF213, AMH, STARD3NL, FUBP1, SERPINH1, RABAC1, CD80, MEST, SYT4, SMPD1, PLCZ1, CFH, RNF135, GPNMB, PRR15, PLOD2, IL27RA, N4BP1, SYNPO, RERG, ZMYM4, DLG3, CTSA, ARL2, IL20RA, ADCK5, TOP3A, CIAO1, CHD2, SUMF2, PPP1R3B, PTGR1, PDZRN4, PRKCSH, DNAJB12, LSM12, TEP1, GSN, RPS8, THAP7, TMEM176B, GALNT13, GRIK1, SLC29A2, PFKP, LTB, NFYA, ADGRL4, SPCS3, LMLN, TMEM237, PFKM, RPL12, RBP1, P2RX5, SETD2, TCP11L1, CISH, LMF1, KLHL10, ABCB8, IL18BP, WDFY2, ANKRD10, PRDM10, RTN3, TBC1D22A, RCN3, KCNJ8, TMEM101, SHISA3, CKMT2, TMC6, SPARCL1, SERPING1, SLC22A17, COL16A1, TTLL3, HNRNPL, KRT8, CNRIP1, KCNE2, CD82, INSR, PIGS, TRAF1, FOSB, TSC22D3, PLAU, RNF213, EPDR1, NFKBIZ, CDH11, ARMCX6, NECTIN2, APRT, CYP4F2, ZNF653, ACE2, LGALS9, NRP1, IL4R, TCN2, KATNIP, BABAM2, IHH, MMP16, NCOA7, C1QTNF6, PLN, DENND2A, UBAC2, MATN2, ERC1, B3GALT2, EPO, CREB3L2, CTSK, SF3B1, ABCB6, CD69, SLC30A4, DUS4L, ZDHHC14, MAT1A, FAS, LEPR, APOBEC3B, AP4M1, SLC66A1, MPI, KLHL12, CPQ, ALDH9A1, TTC14, GTF2IRD1, SULT1A1, ARAF, JUP, PRAF2, UBE4B, STK38L, ATP6V0E2, NSD3, DNAJC24, PLEKHA5, NKD2, TNS1, TPM2, RRN3, NT5C3B, KLF6, FRK, NAT1, NPHP4, FAM3C, DENND4A, NAP1L5, PAXBP1, RGS7, IL17RA, DENND10, UFD1, BLVRB, S100A10, MAL, SNX13, UBE2G2, SERPINB6, GPX3, SLC66A2, WDR18, LUM, ARSK, SH3BGRL, STX10, PPOX, PCYT2, CCDC68, GPAM, ZC3H13, CHCHD5, ECHDC3, PTPRS, TRIM6, GLDC, KRT18, CREBZF, TNFRSF12A, KLC1, ALPK1, CNKSR2, ZNF688, SFPQ, SLC6A14, RGN, COL13A1, GTF2IRD2, MARVELD1, SPG11, INPPL1, RING1, C1orf35, CXCL2, TGM2, FSTL3, UCN3, ERI3, NR5A1, STC1, SCAF11, CASP4, SEMA5A, PTGDS, BMPER, HIVEP2, MYOZ3, TIMP1, SPNS1, TMEM82, PON3, LAMC2, HSD11B1, POGK, STRA6, REEP5, FDXR, MACROD1, ITPKA, EEFSEC, STK3, ITGB3BP, RBM19, ACSS1, MAOB, ERAP2, RCC2, PARM1, ZSWIM6, NDUFAB1, MORF4L2, PACRG, HSPA12A, MLYCD, COMMD1, NLGN3, TFAM, BEX5, GAA, NSUN4, WNT11, JCAD, CYP11A1, CENPB, DPYSL2, CCL25, TSPAN4, ARSL, MTA3, POLR3F, WDR37, ZKSCAN5, DPP6, SUGP2, GORAB, ITGAV, MAN1A1, SLCO4A1, SNAI2, KRCC1, ZNF567, WWC2, PPP1R7, GRAMD1C, LAMA1, CREG2, PBRM1, BCAM, ARL4C, BTBD3, PCDH10, NIBAN1, L3MBTL2, DEPTOR, ST3GAL3, USP18, NCAPH2, ADAMDEC1, FUNDC1, NMI, RNF157, DDO, PRKCB, MRPL39, PDIA4, PHF20, PAQR3, PLA2G7, MSRB2, AHNAK, LRP10, SDS, TTC13, MTFP1, SLC6A15, SPRED1, SEMA6A, VNN1, GTF2H4, SPIN2A, SPARC, VAMP5, EHMT2, GABBR1, GAS2L1, FST, TARDBP, SH3BGR, TCEAL1, NDRG2, SPOP, IFI35, ATOSB, RNF123, ALG1, SERPINB8, KCNJ2, IFITM3, DFFA, QRSL1, SLC38A1, RIC8A, AP4S1, SLAMF8, PLOD1, NFIL3, PRUNE1, AKAP4, RGS9, COL4A4, ROCK2, MACROH2A2, MOXD1, TFPI2, ADAMTS5, APBB1
Column: 1471-2164-12-57-S3.XLS-Tabelle1-Unnamed_2
Caption: 1 and MII (number 4 ) oocytes and their companion CCs (number 2 and **3**)  Additional file 3List of transcripts that are exclusively expressed in GV CCs relative to GV oocytes  Click here for file

Paper: PMC3045333 (part 1 of 2)
